Source: Rummagene, which extracts columns of genes from supplementary tables. Genes are given as human symbols even where the study used another organism, and not in the table's order.

Genes (493): ATR, HNRNPAB, NPRL3, MYOF, MED18, KLK1, PNPT1, GIT1, RERG, GRIK3, PABPN1, OLA1, COL7A1, AMMECR1, NUDCD1, CSPP1, GALNT4, IL18, CCDC181, ZNF221, PITPNM2, SLC35E3, MEN1, ABCE1, GREB1, TMX2, STARD5, GTF2H4, HIF1A, CRABP1, TMED8, NCAPD3, SSBP4, ZFP36, TTC4, C6orf141, SUGP2, RGMA, LMOD1, NOP56, KLF16, LRRC59, SEMA3C, NIFK, GPS1, UGGT1, UIMC1, ATAD2, YWHAZ, AKAP12, PRMT5, TFRC, SPATA6L, GPR137, STARD7, GLA, PLCD3, SLK, DRAP1, CXCL12, DLG5, C1QTNF6, RTL6, AMFR, EI24, NME4, THBS1, SVIL, GRWD1, CENPK, PA2G4, HAUS1, SLC22A14, UGDH, FBL, KCTD3, MRPL46, PIAS2, RIPOR3, ITIH5, ZMYND19, POLG, DUSP23, GDF5, C1orf159, KCNK6, EEF1E1, SAMD1, INO80B, LRG1, IPO11, PSMG1, FLNB, PODXL2, TNFRSF10A, TOMM40, ARFGEF1, XBP1, EIF5A, DEFB127, PARM1, MYOZ1, HIPK2, CELF4, ZFAND1, SLC7A5, BPGM, SNRPF, ZNF276, SLX9, POLR2D, MRPS23, PKIB, IGFBP4, ARMCX3, NHERF1, GNL3L, PSME3, NCOA4, ESS2, DDX56, SPMIP6, IFNAR2, MXI1, EEIG1, PEMT, ILRUN, PHLDA2, EZH2, PTPRN, BLVRB, MCM3, RIOK1, CDK5R2, NSUN5, CDCA8, RPL36AL, GPATCH4, CMPK1, HSPA4, SLC26A2, MAGEF1, HRH1, BPIFB2, ELOA, TRPM3, DDX52, DOCK2, MSC, MPZ, ABTB2, PISD, TMEM181, MSI1, ELOVL5, NDUFS6, FLG, TPD52L1, COL14A1, RUFY2, PFKP, USP6, RRP15, ERCC2, GLRX5, KRT1, MAPRE1, NTF4, SYNPO2, ZNF703, TOPORS, NKRF, TANC1, NIPAL4, USP35, RAB31, CDK4, ITPK1, RPS6KB1, TRUB2, LAPTM4A, PSMC4, SURF6, SMC3, WBP11, OPA1, TFE3, NCOR2, MCAM, PSMC3, TAF9B, G6PD, RNASEH1, GJB5, SMS, CITED1, STC2, SSR1, PUF60, MTCL3, NUP153, SLC25A36, PIP4K2A, HSPG2, DDX49, DNPEP, LRRFIP2, SNX24, UGCG, PIM2, ZNF669, NPPB, FCGR2C, DGKZ, HSPA5, IL17RB, CTAGE1, ARHGEF26, MREG, BAG5, LDLR, C1RL, MYOM1, WDR35, DAB2IP, GPKOW, DCUN1D2, TSEN2, RBCK1, NOLC1, DCAF7, ULK3, PLEKHO1, FHL1, SEC14L2, DYNC2I2, HRC, MCM6, ANKRD28, FEM1C, ABHD2, SLC30A1, SETX, HSD17B12, ASB13, ARHGEF10L, MINDY1, TNFSF9, ETF1, CXXC5, SLC2A8, DCTPP1, BANF1, RHOBTB3, DNAAF2, PHF5A, SOX30, TST, CDV3, EZR, ZDHHC9, HOMER2, ADCY1, CCT4, CAMK2B, VWA7, ATG101, CYP4V2, GRP, CAV2, SPCS2, CCND1, FMNL2, USP10, P2RY2, MRPS15, FZD1, CPAP, NOP58, SLC6A20, MAK, PXK, MTHFD1, ADGRB1, CHML, DEPTOR, GTPBP4, SLC38A2, CYP11B1, PFKL, CLEC4E, RACGAP1, GMNN, EP400, SSR3, PDCD1LG2, TRMU, CPLX3, PHF2, ANKMY1, MCM4, MAS1, AP1B1, RRP12, LETM1, VRK1, HSPA14, DNAJA3, RCC2, MAPK1IP1L, CALCR, SACS, B4GALT1, CNOT10, NME1-NME2, OSTF1, FKBP4, PIN1, RNF32, ZNF714, ELF1, VIT, HUNK, NFIB, ARPC5L, SERPIND1, TMEM138, HNRNPA2B1, PMM2, PVR, DGKD, ZNF202, SRP72, GMIP, UBQLN4, LMCD1, STIL, ZNHIT6, OPN3, ARSF, FOXF1, SLC35G2, KCNK15, RAPGEFL1, PPP2R5A, POLDIP2, CDT1, CTTN, PRKAR1B, HNRNPH1, SLC22A5, PEX1, FAM135B, SMARCA2, POC1B, NXT1, AMD1, PDCD11, RABGEF1, IL4I1, PEF1, RARA, SLC1A5, SLC16A6, HLA-DRB5, RNF25, MRM2, SIAH2, UBE2G2, HNRNPH2, SFN, XPO4, ADGRG2, THAP4, ANXA9, MIS12, SLC24A3, IPO4, TASOR2, TFF1, GUCD1, MALSU1, NKAIN1, RRN3, NAB2, TRAPPC10, LAS1L, TMEM183A, TPBG, JPT1, RFC4, GNL3, MICB, HSPB8, EPCIP, EXOSC7, SULT2B1, GINS2, BCL7C, DIAPH1, PCNA, NLRP1, SEMA4G, MRTO4, EXOSC2, ACVR1B, MYC, SHC2, MRPL20, DPM2, PLEKHH1, GTF3A, CAND1, WIPF1, RAP1A, DPY19L1, DKC1, WNT3, HMGA1, MRPL16, AHSA1, ZDHHC5, RRP36, HAUS8, RAB11FIP1, RCL1, DHCR7, NEIL2, GAR1, PMS1, SRSF7, RAN, DCTN1, GRHL2, PREB, MSMB, TGFA, FOSL2, RFX3, ZNF462, OPLAH, HIGD1B, DDX10, METTL2B, RABEP1, MAT2A, SLC9A5, CHPF, ARHGAP22, DHRS2, PTRH2, PBX4, GPSM1, NPY1R, STARD10, PRR3, KLF10, NASP, PREX1, POP1, PPIF, PPAT, FLAD1, HINT2, SLC4A11, SRSF10, SFI1, SYT12, MCM5, UBE2K, ABAT, GNLY, LY6E, SERBP1, CHRNB3, ISYNA1, RPUSD1, MRPL4, AUNIP, CCN5, POU2F1, SLC3A2, MRPL12, MAN2B2, ZBTB21, WWC1, CHD7, NPR2, CA12, TRPV2, BCL2L11, SCARB1, TMEM97
Column: msb200825-s4.xls-E2_responsive_genes_MCF7-Unnamed_1
Caption: Supplementary Table 3

Genes (351): DUT, TUBB6, EIF5A, CXXC5, NUP155, NCOR2, RPA3, CCND1, RAN, FKBP4, PRKAR1B, PLCD3, HTR1E, GCSH, AR, RNASEH1, DPY19L1, MRPL46, HSPA8, ASPM, HDDC2, PAICS, CXCL12, YWHAH, HAUS1, POLD3, SLC3A2, E2F3, POLE2, HOMER2, HSPA14, IL4I1, RHEB, LRRC59, CAD, G6PD, SIVA1, LDHA, DIAPH1, TCIRG1, H2AZ1, TMEM97, CEP55, FLG, RRP36, CENPN, PA2G4, HAAO, TEDC2, SLC7A5, CDCA8, UGGT1, GTF3A, SAMD1, MRPL12, STMN1, CDV3, DHFR, DEPTOR, HMGA1, RAD51C, IMPA2, YIF1B, PDCD1LG2, DGKZ, CACNG4, SNX15, CCN5, NOLC1, SPRN, FADS1, RNASEH2A, THBS1, SYNCRIP, PSMA3, JPT1, DYNLT3, HNRNPA2B1, NTF4, XRCC3, KNTC1, MTHFD1, MREG, NHERF1, PEX1, ELOVL5, TIMM50, ABHD2, NXT1, DDX52, ACAT2, DEPDC1, PBK, NOP56, EEF1E1, MND1, GRP, FBXO5, AHSA1, HNRNPAB, CENPU, CELSR2, DKC1, OSTF1, RRM2, KIF15, PCNA, CENPK, MTHFD2, TPBG, MRM2, FBXL6, PREB, PUF60, CCDC14, IL17RB, CALM2, AKAP12, DCTPP1, FANCI, METTL2B, PODXL2, POP5, ARHGEF26, SPCS2, IPO4, RAD51, BCL2L11, CYBB, NECAB1, GGCT, SEPHS1, PPME1, IL1R2, RFC5, POC1B, SNRPG, PKMYT1, RFC2, NAB2, ZNF438, TFRC, LAPTM4A, MIOX, STAG1, INSIG1, RAB31, GREB1, ISYNA1, NOP58, CSPP1, OPLAH, STARD7, MCM5, GLIPR1, THOC3, TMEM138, DYNC2I2, UBE2F, CD8B, FLAD1, KIFC1, HSPB8, GJB5, DNA2, ZFP36, ASF1B, CAND1, TRIP13, PRIM1, SVIL, HIF1A, SMS, PRMT5, ADCY1, FIGNL1, GPKOW, EI24, ZMYND19, MEA1, NDOR1, ACTL6A, NASP, DNAJB11, CEP85, GRIK3, ANAPC5, MCM4, FLNB, LAS1L, GPSM1, NPY1R, ABAT, CARHSP1, DLG5, GLRX5, ANKRD44, RCAN2, ARHGAP22, E2F7, PHF5A, CHML, BCS1L, NUSAP1, LMNB2, GPD2, SOX30, PSMC3, TGFA, KCNK5, PRKCA, NUP85, ARVCF, ITGB3BP, SLC38A12, CDK4, C6orf141, SNRPF, B4GALT1, IGFBP4, MYOF, PRC1, RFC4, CEBPG, ITPK1, HASPIN, LPCAT1, NCAPG2, B3GALNT2, NUDC, HELLS, CBX3, CENPH, USP16, FANCG, SLC27A2, GUCD1, DRAP1, BLVRB, MAN2B2, HSPH1, DEFB127, ANXA9, CD44, HRH1, CCDC85B, MICB, AGR2, ATAD2, TOPORS, GID8, GMNN, FHL1, LARS1, PARD6B, ZDHHC9, TFF1, DDX10, SERPIND1, HSPB1, SERPINA3, POLD2, AUNIP, COL7A1, TST, SLC1A5, SEMA3B, STIL, PLOD2, CHPF, LYRM2, LRR1, PARP1, CENPL, PKIB, GATA2, MCM6, CHAF1B, PSMG1, GLA, RECQL4, MYOZ1, HSPA5, P2RY1, MICOS10, CPAP, NME1-NME2, H2AX, CPSF1, LY6E, E2F2, HIPK2, RAP1A, XBP1, VRK1, NUP153, PIP4K2A, PPIF, SEMA3C, PARM1, ATRNL1, MANF, MCM3, WNT3, PDCD5, BNIP3, SLC24A3, RABEP1, GDF5, TFAP2C, HAT1, PHLDA2, HAUS8, CBX5, SCARB1, TUBA1B, TK1, CD70, MTCL3, CELF4, HPRT1, ADISSP, TMED8, RERG, DSCC1, GOLIM4, DRP2, E2F1, CAV2, PRICKLE2, DHRS2, SNRPE, MRPL4, HSPG2, MAD2L1, B4GALNT4, NCAPD3, CDT1, UBE2C, BRIP1, HSPE1, BPGM, ANLN, AMD1, GINS2, SLC39A8, SHCBP1, FBL, TRAP1, SIAH2, KCNK15
Column: msb200825-s4.xls-E2_responsive_genes_MCF7-Unnamed_3
Caption: Supplementary Table 3

Genes (774): PGK1, GMPPA, MRPS15, PMF1, CDV3, CELSR2, IPO4, FAM135B, PSMG1, DYNLT3, SOD1, NCAPD3, SERPINA3, KIF15, SRSF7, DTYMK, CBX3, ACTL6A, FBL, PKIB, ELOVL5, ZFP36, GABRQ, TAC1, DDX49, NHEJ1, BPGM, NR5A1, MAT2A, MYB, SEMA3B, RTL6, IL24, GRHL2, SLC1A5, REEP4, UBE2C, CAV1, METTL4, NUDT21, CD8B, RAB11FIP1, CA12, PIAS2, GJB5, IL17A, DDX10, PIM2, HOMER1, GDF5, FCGR2C, EXOSC9, HIKESHI, ITGA2, DYNC2I2, PFKL, NFYC, DEFB127, TSEN2, TPBG, ATRNL1, HELLS, EI24, DNASE1L2, WBP11, PHIP, CEP55, CENPK, KIF11, UBE3D, HMGB1, RPS6KB1, PABPN1, ARHGEF2, ANP32E, GLRX5, SLC39A10, HSFY1, ARVCF, SIVA1, HIPK2, BUB3, HAT1, OSTF1, TTF2, EMP2, NUSAP1, MMS19, TUBGCP3, KCNK5, KCTD3, ABAT, UBE2S, BCS1L, SEC62, NCAPG2, SMC3, DGUOK, MND1, ARPC5L, CCDC77, SRSF10, TOPORS, CARHSP1, MED21, TBC1D31, RNF141, GPKOW, NDOR1, UBE2F, HASPIN, CCN5, KIFC1, SPCS2, SCARB1, NDUFA6, SH3GL2, PRMT5, NOP56, MXD3, MRPL20, DNAJB11, SLC25A36, PARM1, C1orf159, FCHSD1, ILF2, RASA2, CDC14A, OPA1, GID8, MBD3, HMGN1, NPY1R, ILRUN, SPMIP6, APOF, TROAP, KNSTRN, PKM, BEAN1, BCL7C, SOX30, PIP4K2A, MRPS11, RPA3, GRIK3, TUBG1, HSD17B7, ATAD2, CLEC1B, AURKAIP1, SLC26A2, QPCTL, INSIG1, SLC39A8, GGCT, TGFBI, TRAPPC10, LST1, FAXDC2, B3GALNT2, AP1AR, MRM2, PA2G4, PLCD3, GALK1, AK4, PHF5A, MGP, INTS7, DKC1, SLC38A12, SMC2, ZNF276, ANP32A, RPL36AL, STARD5, IL18, LARS1, NCOR2, DDT, MAPRE1, HAUS8, PIP4P1, PRIM1, TMEM258, CENPN, DNA2, H2AX, YIF1B, ZDHHC9, GINS2, HSPA14, TMPO, ARMH4, RIOK3, WIPF1, IMPA2, RAB20, NOL10, CIT, PCBD1, MTHFD2, TALDO1, CCT4, DEK, ESS2, STIL, RFC4, CERS6, RNASE7, CD44, SPATA6L, PLEKHA5, MCM4, NUDT1, AGR2, HRH1, DEPTOR, USP49, RIC8B, BACH2, DCTPP1, XRCC2, POU2F1, TMEM138, PRDX4, CENPL, HYLS1, RNASEH1, STAG1, SNRPG, CHPF, RNF32, MPST, MAD2L1, GCHFR, MREG, MYOM1, POLDIP2, TIMM8B, GTSE1, LDLR, GADD45B, RGR, TRPM3, BANF1, MTHFD1, CEP85, NRDC, EMC9, SNRPE, CCNB2, CSE1L, SCNN1B, ZC2HC1A, CEP57, CENPE, GTF3C6, NME4, RPRD1A, PIPOX, NUP155, HNRNPAB, G6PD, LRRC59, BRD8, PLK4, PIP4P2, PRKAR1B, CHAF1B, GLIPR1, MAP3K10, PEF1, DEPDC1, RECQL4, PLEK2, GPSM1, TK1, B3GALNT1, FANCI, TRIP13, DHRS2, HUNK, ZWILCH, SLC6A20, TFRC, SPAG5, CALU, CHEK2, NKRF, SAAL1, GUCD1, SASS6, SSR1, TUBA1B, ACACB, TNFRSF25, MRPL4, RGS3, VIT, MCM6, RBX1, GMNN, NUF2, DIAPH1, AURKA, GPD2, GPANK1, ECT2, PLP2, SNX5, AOC2, GINS4, NUP210, AMFR, MYOZ1, ANAPC11, FBXO5, CELF4, PBX4, RGS8, ACYP1, SRSF6, KIF4A, PIMREG, MEA1, PSMD10, SAMD1, CAND1, LRFN1, MEST, CNKSR2, FMNL2, DGKZ, VRK1, ZBTB44, MSI1, MEPCE, STK11, RAP1A, DSCC1, POLE, MYO5C, KIF22, CDCA8, PLK1, UGGT1, SMC4, MAPK1IP1L, MCM5, PISD, RERG, EBP, SNRPA, MALSU1, GPSM2, ARAF, TCF3, CIAO2A, CTNNAL1, EED, STMN1, THOC3, PIN1, GABRG2, ESRRB, FIBP, EEF1E1, MRGBP, PRICKLE2, ASH2L, PERP, HSPB8, NUP37, RBM15, MPHOSPH9, PKMYT1, MRTO4, TPD52L1, HCFC1, CCND1, MTCL3, PCNA, MYOF, HSPB1, ABHD12, SCUBE2, SLC35E3, FOSL2, RABEP1, KRT35, ELOVL7, REXO2, DDX31, HSPE1, SEPHS1, RPL22, GJA8, ZNF202, BUB1, OSBPL10, HNRNPH2, TMEM183A, RAD51C, TMEM186, CTAGE1, BNIP3, CKS2, E2F6, GTPBP4, STC2, TGFA, HDAC2, PBDC1, INSL4, RAD23B, CCDC14, TFAP2C, OTUD6B, COL5A2, ARHGAP33, ITPK1, POLG, AHSA1, ACAT2, H1-4, U2AF1, RFC2, DUT, SHCBP1, BOLA2, H4C3, TRMU, FLNB, MYBL1, ZBTB21, MT1E, PLOD2, FUNDC2, BTBD6, H2AZ1, ASPM, FBXL6, GTF3C5, TOP2A, PFKP, CAV2, LPXN, CDK5R2, DDHD1, ZNF287, CKLF, EP400, YWHAH, FDFT1, LAMA2, RAD51, SERPIND1, LAPTM4A, FDPS, POLR2D, CENPA, PSMC3, QSER1, NCOA4, KIAA1328, SGTB, DERA, LDHA, CDC25C, ABHD2, FIGNL1, GALNT4, TPI1, CPAP, RNPS1, POMP, OVOL2, HDHD5, SLC35G2, SLC24A3, NASP, ELP4, PARPBP, ADGRG2, GRP, SGO1, CCNA2, RGS22, CDK4, KNTC1, POP5, H1-10, SOX3, IL1R2, SPRN, DAB2IP, CSPP1, HMGA1, CHML, PRC1, TMEM97, ATR, RHEB, MED22, TONSL, PRELID1, JPT1, ZNF438, ADA, KLF10, MIOX, NDUFB8, RAB8A, TMX2, MCM3, AKAP12, PDCD1LG2, RCC2, DSN1, GAR1, RPP30, SNRPF, RAB31, TUBD1, ZNF630, HPRT1, MANF, KIF23, CPOX, CA2, C6orf141, FZD1, HSD17B12, NEK2, TIPRL, SERPINA5, TPX2, XPO4, HDGF, NUCKS1, CXXC5, SMARCA2, CDT1, MAGEF1, SYNPO2, NT5M, CCP110, HLA-DRB5, DGKD, NUDC, ASF1B, DRP2, POC1B, CALM2, IPO11, NME1-NME2, PUF60, KIF16B, BLVRB, CENPH, TMED8, SFN, HOMER2, NUP153, TXN, NSD3, DCTN1, FHL1, MAN2B2, CENPU, CDC23, THBS1, MAK, TANC1, TTC4, AUNIP, ZBTB35, E2F7, SIAH2, LRRC17, STARD7, PEX1, ZNF714, ARSF, IL4I1, PMM1, NPPB, ARMC6, LY6E, ANLN, SEC61G, SRP9, ZNF443, PPP2R3B, RHNO1, PLK3, ZMYM1, RIOK1, TTC7A, MPZ, DDX39A, DNMT1, ITGB3BP, NUDCD2, MRPL46, USP39, HNRNPA2B1, GREB1, CHPT1, PACSIN2, NDC80, ATG14, CRABP1, MICB, ARAP3, LY6G6F, DHCR7, SUMO3, SMPDL3B, RAN, TFF1, HNRNPH1, NAB2, CDCA2, PPFIA4, TBX1, SACS, NHERF1, PIGU, POLD2, INCENP, TRMT10A, DDX52, SLC38A2, SACK1D, EZH2, GPR162, CHRNB3, DHFR, EFTUD2, KPNA2, PPIB, TOMM40, SVIL, H2AZ2, CEP72, FKBP4, MORF4L2, PAF1, ABCA8, EYA3, HSPA5, ANKRD44, HSPH1, PRKCA, HIGD1A, FLG, GTF2H4, MIS12, DDX27, FAF2, ARHGAP22, ARF5, SNRNP25, NOLC1, ITIH5, ISYNA1, TUBB6, CXCL12, NUP85, SUGP2, MRPL12, BRIP1, HSPG2, NPRL3, CDCA3, ZFAND1, HNRNPH3, ADCY1, CNOT10, C1RL, ABCF1, PKD1, OPLAH, SLC35B3, RNF24, CYBB, HTR1E, TCIRG1, UGCG, UAP1, CLK2, DPY19L1, CTCF, ZCCHC9, RRM2, RCL1, APIP, SHC2, DLGAP5, PRIM2, B3GNT4, TEDC2, UBE2T, URM1, NRAS, NHSL1, ESPN, TFDP3, AMD1, RNASEH2C, SLC3A2, ATXN7L1, P2RY1, TRIM15, HIF1A, BMP2, DDX56, RNASEH2A, ITGA7, PAICS, SMS, CDKN3, CLEC4E, PRR11, DLG5, LSM5, TST, BAG5, NUDCD1, ADD3, NEIL2, PSMB4, POLD3, PBK, KRTAP4-7, HINT2, OSGIN2, CNN1, CBX5, BCL2L11, XBP1, MELK, HSP90B1, TARDBP, IGFBP4, GLA, PPIA, SYTL4, LPCAT1, NENF, TENT4A, NECAB1, FADS1, DRAP1, CYP1B1, EGR2, CCDC34, ALDH1A1, SEMA3C, PRR3, PHF20, PARP1, CDC20, SLC7A5, COA4, PTDSS1, CPSF1, FLAD1, EIF5A, GTF3A
Column: msb200825-s4.xls-E2_responsive_genes_MCF7-Unnamed_5
Caption: Supplementary Table 3

Genes (94): MYO10, TCF7L1, CCNG2, NANOS1, MXD4, SLC25A23, CYP4B1, ITGB6, CYRIB, TUBGCP5, DTNA, CA6, RP2, ADCY2, ST8SIA4, POLR2H, BMF, MMP16, NUAK1, RBM33, DDI2, TMEM128, ABCC5, RTN2, ERMAP, ANOS1, DOCK7, TP53INP1, SPESP1, SIDT1, ZEB1, CLEC2D, NCAM2, MED15, AHNAK, SLC2A10, PLIN2, MBOAT2, ELMO2, RGL1, DBP, EFNA1, CDKN2C, MMP1, MARCKS, DDIT4, EMC4, PHF20, NOTCH3, PHLDB3, PCDHA1, MECP2, RNASEL, ATOSA, HEATR5A, SYTL2, OCRL, CAMK2N1, MPC2, GNRH1, NUDT22, ERBB3, UBA5, PPOX, KCNK7, CEP290, BMP4, GIT2, CUL4B, ATP8A1, DMAC2L, MAST4, LNX1, CCDC198, FFAR2, AKAP13, DIP2B, BTG2, KITLG, TNFSF10, YPEL3, PKN2, DDIT3, SLC2A13, SOCS2, RPAP1, TFPI, PACS2, H4C4, ERO1B, STAT2, ZNF256, AASS, GRIA3
Column: msb200825-s4.xls-E2_responsive_genes_MCF7-Unnamed_8
Caption: Supplementary Table 3

Genes (59): SLC35A3, C4BPA, SYTL2, BTG2, CEP290, SPRTN, ABCA8, TP53INP1, RAB27B, NQO1, CLEC2D, TNFSF10, CA6, RTN2, CNST, PLK2, TTC33, FGD5, ST8SIA4, KITLG, TRIM23, EFNA1, CCNG2, PAK2, BAMBI, MTARC2, RRM1, MOCS2, TFPI, AQP7, CRB3, BMF, SRY, RASEF, HTN3, IGF1R, SLC2A6, SH3BGRL2, DTNA, YPEL5, ERO1B, UGT2A1, CD24, GRM8, WWOX, ATG2B, ESRRB, EFEMP1, LLGL2, QKI, CYRIA, KIAA0513, CLDN9, ATOSA, DHRS3, SGCG, NR2C2, DOCK1, MXD4
Column: msb200825-s4.xls-E2_responsive_genes_MCF7-Unnamed_10
Caption: Supplementary Table 3

Genes (218): ATP2B3, KCNK7, SHISAL1, CD24, TCN1, SLC9A3, SRGAP3, TGFB3, IKZF5, NF1, ARSJ, C5orf15, AMPH, RHOV, MYO1B, SYTL2, GHRHR, CD2, SRFBP1, ANOS1, P2RX2, SORBS2, OPRM1, NGLY1, PAK2, KIAA0513, MYO10, INPP5F, DDI2, URGCP, CERCAM, NAGLU, DOCK7, PTPRS, ATF6, H2AC18, ZNF134, SOX11, NOTCH3, CHM, THTPA, TCP10L, SMAD5, RASEF, CA6, HNRNPR, DTNA, MAP2K1, DEFB1, SPIRE2, PCDHB8, DCP1B, COL11A1, TSPYL2, PGM2L1, TMEM74B, BCAM, CEP290, DHRS3, SLC2A10, SLC25A23, EFNA1, MOCS2, LINGO2, YPEL5, RTN2, CYRIA, MXRA5, PBX1, ANXA3, STMN4, BOD1L1, UBE2O, NBEA, CDK6, DNTT, ZBED3, VPS13C, DOCK1, HESX1, ST8SIA4, ITGB6, MCMDC2, FFAR2, TP53INP1, SLC25A6, FGD5, MYH2, SERPINI2, JUN, GPR78, OR52A1, AKAP13, LIMK1, DEPP1, SYNJ1, LTBR, HBD, CLDN9, AOX1, TACSTD2, ZNF217, NELL1, TRIM23, SHANK2, PGM1, CAMKK1, KITLG, SIGLEC7, TRIB2, MYO15B, P2RX4, PLIN2, IFT74, ATOSA, EXD2, SEC24B, CGA, TEDC2, IGFBP5, ALG2, ABHD4, HEATR5A, HSD3B7, PCSK2, LRP1, LLGL2, THBD, MCF2, DIP2B, GRIP1, NADK, CCNG2, MEGF9, PPOX, SLC17A5, TNFRSF4, ARHGAP18, GPR107, SYNPO, EFEMP1, TPRKB, NXPE3, PACS2, APOB, HSF2, TGM1, AQP3, WDR27, IL20RA, NRSN2, NQO1, ACSL3, MMP1, RCBTB2, PHLDB3, MBOAT2, WWP1, YTHDF3, CAMK2N1, BMP4, FBXW7, LMBRD1, POFUT2, VPS28, ST3GAL4, LNX1, MPC2, PGF, RHOU, IGF2BP1, INHBB, BOC, MXD4, SUCLA2, DHRS7, HDAC3, STAT3, THAP7, BTG2, TRIM44, ZNF514, GRIA3, AGTR2, CLIP2, SMIM19, MAN2B1, NUDT22, MECP2, RMDN3, WNT9A, NR2C2, PINK1, PDE4DIP, NUAK1, TNS3, OCRL, ELMO2, TMPRSS2, FZD8, BMF, TUBGCP5, UBXN10, TLE2, KLHL22, SIGLEC15, ARHGEF18, FOXD2, KCTD9, DDIT4, NIT2, SAMM50, GPD1, AASDHPPT, PRF1, MMP16, TFPI, N4BP3
Column: msb200825-s4.xls-E2_responsive_genes_MCF7-Unnamed_12
Caption: Supplementary Table 3

Paper: PMC2394496 (part 2 of 2)
